Paper: PMC13584302
Gene lists read by software from the paper's tables and supplementary files (Rummagene). Names were converted to human gene symbols, whatever the organism studied; row order is not kept.

Column: 10020_2026_1533_MOESM3_ESM.xlsx-Table_S11-Unnamed_1; 10020_2026_1533_MOESM4_ESM.docx-1-Gene
Genes (32): ACTL9 CCL11 CD14 CSF2 FLG FLG2 FOXP3 GSTM1 GSTP1 GSTT1 HRNR IL10 IL13 IL17A IL17F IL18 IL4 IL4R IL6 IL6R KIF3A MBL2 ORMDL3 OVOL1 SPRR2B STAT3 STAT6 TGFB1 TLR2 TLR4 TSLP VDR

Column: 10020_2026_1533_MOESM4_ESM.docx-0-HGNC_Symbol
Genes (55): ANXA2 BDNF CAMP CCL11 CCL17 CCL18 CCL2 CCL22 CCL25 CCL27 CCL28 CCL5 CD14 CD300A CRP CSF2 CTAGE1 CX3CL1 CXCL10 CXCL8 FAS FLT3LG HLA-G ICAM1 IL10 IL13 IL16 IL18 IL1B IL2 IL21 IL22 IL25 IL31 IL33 IL4 IL5 IL6 IL6R IL7 IL9 LIF POSTN PRG2 RNASE3 SELE SELP SERPINB4 TIMP2 TNF TNFSF12 TNFSF14 TSLP VCAM1 VEGFA
